Gene lists read by software from the paper's tables and supplementary files (Rummagene). Names were converted to human gene symbols, whatever the organism studied; row order is not kept.

Genes (12): ATP6V0A4, C2CD4A, CCDC144A, CLDN5, CMKLR2, CRNN, CXCR1, DPYSL4, MPZ, PPBP, TMPRSS11B, ZNF784
Column: fcell-09-670528.nxml--Gene_name
Caption: significantly downregulated genes (Figures 6A,B). The top 20 differentially expressed genes are listed in **Table 2**  Top 20 differentially expressed genes in pterygium vs conjunctiva after RNA-seqMPZCCDC144AC2CD4ANRAVZNF784HNRNPA1P16OR5P1PAC073111.5AC136475.1AC018529.2PPBPAC243829.1DPYSL4GPR1ATP6V0A4CXCR1AC092111.1CLDN5CRNNTMPRSS11B

Genes (11): ALKBH5, ARHGAP35, DSP, FTO, METTL14, METTL3, MXRA5, OLFML2A, TMEM43, WTAP, YTHDF1
Column: Data_Sheet_1.xlsx-Supplementary_Table_2-Unnamed_1
Caption: growth factor stimulus (23.7%), cellular response to peptide hormone stimulus (19.4%) (Figure 7D and **Supplementary Table 5**)  Most relevant networks of m6A-modified genes  Click here for additional data file

Paper: PMC8267473
